Paper: PMC5905708
Gene lists read by software from the paper's tables and supplementary files (Rummagene). Names were converted to human gene symbols, whatever the organism studied; row order is not kept.

Column: v1.xml-Table_1-Large_vs_Small
Genes (7): SOX1 NOTCH1 CHAT CDH2 GAP43 WNT1 PAX6

Column: v1.xml-Table_2-Large_vs_Small
Genes (8): GAP43 CHAT SOX1 RBFOX3 CDH2 MAP2 WNT1 PAX6
